Paper: PMC4163186
Gene lists read by software from the paper's tables and supplementary files (Rummagene). Names were converted to human gene symbols, whatever the organism studied; row order is not kept.

Column: MI2014-276457.pdf-2-Antibody
Genes (5): CD68, MMP14, PTGS2, TIMP3, MRC1
